Paper: PMC3947016
Source: Rummagene, which extracts columns of genes from supplementary tables. Genes are given as human symbols even where the study used another organism, and not in the table's order.

Column: NIHMS531483-supplement-2.xls-Sheet1-Unnamed_3
Caption: the x-ray structure of the drug bound to Src to 2.1 angstroms (Supplementary Results, **Supplementary Table 1**)
Genes (31): AURKA, CDC7, CDK2, CDK9, CDKL1, CHEK1, CHEK2, CLK1, CLK3, CSF1R, DAPK1, DAPK3, DMPK, DYRK2, FES, IRAK4, JAK2, JAK3, LCK, MAPK1, MAPK7, MAPK8, PDK1, PHKA2, PIM1, PLK1, PRRT2, SLK, SYK, TNK2, TYK2
